Paper: PMC7252941
Gene lists read by software from the paper's tables and supplementary files (Rummagene). Names were converted to human gene symbols, whatever the organism studied; row order is not kept.

Column: pr9b00753_si_003.xlsx-Supplementary_Table_S4-Unnamed_5
Caption: pr9b00753_si_003.xlsx
Genes (62): A1BG ACE AHSG APOB APOD APOH ATRN AZGP1 BTD C1RL CD14 CD36 CD59 CD63 CEL CFB CLN5 DSC2 EFNA1 EGF ERVMER34-1 FN1 FOLR1 GGT1 GNB1 GNPTG IDUA JCHAIN KIF5B KLK6 KNG1 LAMP1 LCN2 LGMN LUM MFGE8 MRC1 MRS2 MUC4 MYOF NBL1 NRP1 OLFM4 ORM1 PIGR PLTP PON1 PPIB PPIC PPT1 PTPRK QSOX1 SELENOP SERPINA1 SERPINA3 SIL1 SLC25A6 SULF2 THRB TIMP1 TLR2 TYRP1
